Source: Rummagene, which extracts columns of genes from supplementary tables. Genes are given as human symbols even where the study used another organism, and not in the table's order.

Genes (7): BMP4, DEFB1, FGF1, IL6ST, PDGFD, SEMA3C, SST
Column: 12672_2023_717_MOESM2_ESM.xlsx-Table_S1-The_primer_sequences_of_8_genes; 12672_2023_717_MOESM2_ESM.xlsx-Table_S2-The_antibodies_of_8_genes
Caption: Supplementary file 2 (XLSX 10 KB)

Paper: PMC10271965
